Source: Rummagene, which extracts columns of genes from supplementary tables. Genes are given as human symbols even where the study used another organism, and not in the table's order.

Genes (7): PSMD1, RPS21, RPS23, RPS24, RPS25, RPS26, RPS27
Column: sc5c04731_si_001.pdf-0-Table

Paper: PMC12709612
